Source: Rummagene, which extracts columns of genes from supplementary tables. Genes are given as human symbols even where the study used another organism, and not in the table's order.

Genes (415): RPL10, RPS6, ARID4A, MPDZ, SNRPE, DDX21, DDX56, PSPC1, RPS13, BAHCC1, RPS14, TUBB3, TCP1, DDX18, COPE, RPS15, COMMD3, RPS15A, RPL27, ELAVL1, DES, TGIF2, SERBP1, RPS25, NPAT, CNBP, PRDX1, H1-2, H3C7, PPM1B, GNL3L, RPS3A, NHP2, RBM39, SCYL2, RPL10A, RPS27L, HNRNPA1, STK38L, H3C11, H3C1, KRT73, DYNLL1, RPL36, MYH9, RRP1B, RAN, RPS24, NPM1, KPNA4, RANGAP1, BBX, TEX10, PKP4, H2AC13, RBBP4, BRMS1L, BCAS2, DHX9, PIK3R2, PABPC4, RBM17, RPLP1, IGF2BP3, RIF1, RPS7, RPL11, RPS23, THRAP3, RPS5, ACTA1, RPS27A, POLR2E, DOT1L, KRT19, FLII, TPM1, H2AZ1, DNAJB6, RPS18, ARF5, DSCAML1, IGF2BP1, ABCA13, RPL15, RPL13A, FOXK2, RBBP7, DDX39B, VAPA, SOX3, KLF16, PGAM5, NONO, KRT8, KRT2, HNRNPR, RPL9, H2AC8, SINHCAF, PTBP1, SLC25A31, TOP2A, RPL24, RPL18, SEC61B, H2BC11, GTPBP4, H3C6, H2AC18, H4C1, EEF1A1, UBR5, MYL6, DDX17, ACTL6A, H1-3, CCDC18, PSMC1, RPL31, NME1, SRSF5, SUDS3, GSN, HNRNPL, PRP4K, KRT1, DDX3X, POLR2G, SETX, TUBA1C, NOLC1, RPL19, SIN3A, TUBA4A, KHDRBS1, RPL17, PSMC5, GDI2, DNAJA1, TUBB2B, RUVBL2, REST, H1-5, PCID2, SNRPN, SOX14, SF3B5, RPL22, SMNDC1, RPL5, KCTD5, DIMT1, ARL1, PRSS1, PROSER1, CSNK2B, RPL4, RPS20, DDX39A, HNRNPD, SAP130, SALL4, HELLS, RPL7, HNRNPA0, RBPMS2, RPL6, EIF4A1, PSMD11, SF3B3, SRSF10, B3GAT3, OSBPL6, ALDOA, FXR2, SNRPA, MRTO4, H3C10, PTGR2, RPS16, LRRC59, CASK, SRY, KLF5, SFPQ, PELP1, TFAP4, ZNF281, POLDIP3, MXI1, YY1, PSMD4, ACVR2A, HSPB1, TRIM71, ING1, H2AZ2, CSRP2, NIP7, UTP14A, H2AC20, PRPF31, RBM14, PURA, RPS29, PABPC1, GAR1, HNRNPA2B1, MYH10, ACTC1, RYR3, KRT78, PRPF8, RPL29, HNRNPC, CORO1C, HNRNPU, SUMO1, H2BC8, SRSF3, SF3B4, DKC1, EIF4B, ARF3, YTHDF2, PRPF19, DDX41, RPL7A, SNRPD3, SYNCRIP, ACTR2, H2AC15, SNRPF, SNU13, RPS11, MYCBP, YBX1, SF3B1, LAS1L, CNN3, KRT14, FBL, H2AC12, RPL35A, HNRNPA3, PSMC6, NUCLEOLIN, RPLP2, ARID4B, ADGRV1, SRSF7, ABCF2, MORC3, SPIN1, RPL3, RPL35, RPF2, MATR3, FLNA, RPL23, KRT79, HDAC2, EIF6, NME2, RBMXL2, H2BC12, SNRPA1, HNRNPM, RPL18A, TUBB6, LYAR, EEF1D, PPIA, H2BC3, ING2, H2AC1, VIM, ARF1, ERH, DNMT1, HPCAL1, MYBBP1A, RPS3, WRN, RPS9, OGT, HNRNPDL, H2AC4, RSL1D1, KRT10, HDAC1, H3-3B, CAPZA2, MTHFD1L, RPL8, TRIM28, TTC28, TMCO1, ZFYVE26, H2BC9, STK38, KRT18, HNRNPF, RPL27A, H4C6, ACTB, HNRNPH2, HSPA9, SNRPD2, SAP30, TUBB4B, HNRNPH1, RFC2, MBNL1, CAPZB, RIMS2, SRSF4, HARS2, CNN2, ARF4, RPL21, SUMO2, BRMS1, RPL26, SSB, SRSF1, HNRNPK, FOXK1, RPS27, SRSF9, WDR82, SUMO3, RPL12, PCBP1, L1TD1, ARPC4, DNAJB11, MYEF2, KRT5, SOX21, ILF2, RBFOX2, CFAP20, H2AJ, SLC25A5, KLF13, RBM7, YWHAQ, U2AF2, H1-1, LRRFIP2, EIF3M, GATAD2B, RFC4, SNRPB, DYNLL2, RPS19, BRIX1, TYMS, H2AC7, PSMD8, YTHDF1, RNF2, RPS8, SLC25A4, IMP3, ASAP2, HSPA8, SLC1A1, UHMK1, H2AC25, HSP90AB1, MAX, FUS, H1-4, CSE1L, RPS4X, DDX5, HNRNPAB, PCYOX1, TUBA1B, CSNK2A1, RALY, PCBP2, H3-3A, BCAR3, SOX1, RPL38, H1-10, H3C14, RUVBL1, YWHAZ, CAPZA1, FAM32A, QSER1, TET1, TUBB, TMOD3, NOP2, PLK4, RPS10, SAP30L, RPL23A, AKAP9, HSPA5, KPNA2, SRSF6, EEF1B2, RPL30, DHX15, RPL13, TET2, RPS17, SOX2
Column: mmc3.xls-Sin3A-663E4-entrez_description
Caption: Supplementary Table 2Complete mass spectrometry data for Sin3a and control cell lines

Genes (487): CEP350, RRP1B, FMR1, RPS18, SUZ12, GAR1, RALY, KRT6A, ABCF2, RPS15A, SRSF6, LAS1L, SAP130, ARID4A, ACTB, SNRPA1, DHX33, COL4A1, LIMA1, SNTG1, CLP1, KCTD5, RPS11, H3C6, LRRFIP2, RPF2, RPL13A, PLCD3, SIN3A, NOL8, DDX17, HID1, RPS28, NACC1, PSPC1, IGF2BP1, CCNK, WDR5, H3C1, ACTR3, PWP1, XIAP, ORC2, DDX18, KRT2, RPS10, ILF2, PTPRJ, IGF2BP3, GNL2, SPTAN1, PDE8A, SNRPD2, GNL3, CCT5, TTN, DHX38, KLF5, NIP7, ZNF281, DNAH10, CTTN, RPL18, SFPQ, RPL12, H3C7, RAN, CORO1C, VAPA, MORC3, EFCAB3, EIF4B, MVP, APOBEC3F, RPS9, TOMM70, SF3B1, ATRNL1, RPS29, WDR18, TPM1, POLR1C, REST, ARPC3, PARP1, H1-4, TUBA1A, KRT73, UTP14A, RPS8, NUP93, MPHOSPH10, TOR2A, RPS13, RPL8, RPS7, ZBTB14, ARPC2, FOXK2, TUBB3, SEC11A, TBL1X, DDX21, RPS24, EEF1B2, RBMX, H3C14, RFC3, SKP1, PPIL1, HNRNPK, TUBB, RBBP4, SNRPB, CNN2, CEBPZ, RPL27, AKAP9, NOP2, H2AZ1, SAP30, PSMD2, REXO4, SF3B4, KPNB1, BRMS1, ALDH18A1, YWHAG, PPP1CC, RBM17, BBX, PTRH2, LRRC59, RPL23, RPL28, RPS25, H2BC8, TFAP4, H1-2, SF3B2, LIN28A, ACVR2A, RAB8A, NSD2, H3-3B, FUS, ARCN1, NHP2, TUBB4B, YWHAQ, TUBB6, RPL36, CDK1, RBPMS2, HDAC1, HNRNPA1, RIF1, RPL30, TRA2B, MYO1B, HNRNPA0, ZFYVE26, CNBP, ING1, DHX9, DBN1, RPL10A, MAP4K3, NPAT, DKC1, LLPH, MYH4, IDH3A, ACTN2, PCNA, HNRNPA3, EFTUD2, SYNCRIP, H2AZ2, KLF16, PRSS1, HNRNPAB, TOP1, PTPRF, SNRPN, KRT5, CRACR2B, MYBBP1A, MTRR, PPM1A, SOX2, GDF10, APOB, NPM1, MYO9A, CSNK2B, MYCBP, BCLAF1, RPL23A, DHX15, SSBP1, CSE1L, TMOD3, CAPZB, RIOK3, DNAJC9, HNRNPD, AP2A1, KLHL13, SSR1, HNRNPUL2, COPE, OGT, PABPC4, MTHFD1L, TUBA1B, RPL15, ASAP2, FBL, HSPB1, RPL38, RANGAP1, H1-1, ERH, FOXK1, CALU, YBX1, SALL4, ILF3, SNU13, HSPA5, HNRNPL, CCT2, RPS19, KRT1, EEF1D, HNRNPF, DIMT1, ADGRV1, RPS6, HBP1, RUVBL1, TGIF2, MAX, DTNA, KPNA3, H3-3A, SINHCAF, AKAP12, CMSS1, BAX, MYH9, RPS23, HPCAL1, DSTN, GRWD1, PRPF3, ACTN4, KPNA2, GRIA3, RPS14, KRT8, PPM1B, MYEF2, BAHCC1, KRT79, TRIM71, ARHGEF10, LYAR, SAP30L, FIP1L1, SETX, STXBP3, H4C1, CAD, STK38, KRT10, GLIPR2, ARF3, HSPA8, COXFA4, PRPF19, ARF1, RBM34, KIF1B, DDX5, SSR4, YJU2B, RPL22, CAPZA1, RBM14, SUDS3, SLC25A31, ARID4B, SNRPD3, BRIX1, MATR3, RPL9, RPL24, SRSF7, SRSF9, SENP3, RPL6, OTUD4, H2BC11, RPL21, DDX3X, GDI2, PIK3R2, RPS17, YWHAZ, ACTR2, RGS22, GTPBP4, DDX39A, MYRF, ACTL6A, BRMS1L, POU5F1, PSMC6, CNN3, ADGRB1, RPLP1, AUNIP, MOCS3, SF3B5, HECTD1, PUM3, RPS3A, KRT19, MYH14, H3C11, TEX10, RPL27A, HNRNPC, H2BC12, KHDRBS1, ACTC1, HNRNPU, PSMC1, SRP68, RPL4, ARF5, HNRNPR, TET1, EIF6, BCAS2, H2BC9, TUBB2B, MNT, RPL13, RPS20, DDX27, CAPZA2, MYO1C, PPP1R12B, RPS4X, H4C6, HSP90AB1, UBAP2L, FLII, MYO1E, TYMS, GNA12, SLC25A5, CLEC4E, PABPC1, RPS27L, RBM7, RPS27, DDX56, KIF11, RPLP2, FLNA, TJP1, PLK4, MRPS15, SLC25A3, KLF13, PIGF, RBMXL2, RPS27A, ACTA1, RUVBL2, RPL7, RPL17, RPL35, RPS15, KPNA4, SSB, TMCO1, HNRNPH1, PELP1, RPL19, RPL10, PDCD11, SEC61B, MYO18A, RBPMS, SF3B3, HSP90AA1, SLC1A1, RBBP7, KLB, ELAVL1, TJP2, HELLS, STK38L, SMNDC1, PSMD11, IQSEC2, HNRNPA2B1, GSN, PRPF8, HSPA9, TOP2A, RSL1D1, APC2, SAMD9L, RPS5, DNAJB6, THRAP3, YTHDF2, SNRPE, RPS3, RPL7A, TJP3, DDX1, PROSER1, RPL18A, MEST, MRTO4, EIF4A1, DDX41, H2AC4, PPP1R12A, RPL11, KLF15, ARPC4, TUBA1C, SCYL2, CGN, NUCLEOLIN, ALDH1L1, PKP2, ATF7IP, RPL3, EEF1G, RPL5, NOLC1, PRDX1, ATXN10, ING2, SP2, UBTF, PSMD7, MTA2, NEB, GFAP, CSNK2A1, H2BC3, FLNB, H1-5, UNC45A, RPL26, SPIN1, SRSF1, HNRNPM, MYH10, MAD2L1, TANC1, TRIM28, PRPF31, VDAC1, RPL29, MYL6, H1-3, PTBP1, RPL31, H3C10, KRT78, PCBP1, HDAC2, DYNLL1, EEF1A1, RPS16, HDX
Column: mmc3.xls-Sin3A-663E5-entrez_description
Caption: Supplementary Table 2Complete mass spectrometry data for Sin3a and control cell lines

Paper: PMC3334623
